Gene lists read by software from the paper's tables and supplementary files (Rummagene). Names were converted to human gene symbols, whatever the organism studied; row order is not kept.

Genes (19): DTWD1 PUS1 TRMT5 DUS3L TRMT13 TRMT10A QTRT1 METTL2B TRMT10C TRDMT1 TRMT1 NSUN3 TRMT44 DUS2 PUS10 TRMT11 PUS3 PUS7 METTL6
Column: IMB-34-65-s001.pdf-0-Name

Genes (5): ELP1 OSGEPL1 ELP4 TP53RK CDK5RAP1
Column: IMB-34-65-s001.pdf-1-QTRT2

Genes (24): DUS3L TRMO PUS3 TRMT13 PUS7 CDK5RAP1 TRMT1 NSUN3 ELP1 METTL2B TRDMT1 TRMT44 QTRT1 TRMT11 PUS1 TP53RK ELP4 TRMT10C QTRT2 TRMT10A DTWD1 OSGEPL1 DUS2 METTL6
Column: IMB-34-65-s001.pdf-4-Unnamed_1

Paper: PMC11705514
